Source: Rummagene, which extracts columns of genes from supplementary tables. Genes are given as human symbols even where the study used another organism, and not in the table's order.

Genes (1671): AACS, AANAT, ABAT, ABCB1, ABCB4, ABCC1, ABCD2, ABCD3, ABHD17B, ABHD2, ABL1, ACADL, ACADVL, ACAP3, ACD, ACO2, ACOT1, ACOT4, ACOT7, ACSBG1, ACSBG2, ACVR1, ACVRL1, ADAM11, ADAM17, ADAM20, ADAMTS3, ADARB1, ADCY3, ADCY6, ADCY8, ADCYAP1, ADD1, ADD2, ADGRB3, ADGRG1, ADH1A, ADH1C, ADIPOR1, ADM, ADNP, ADORA1, ADORA2A, ADORA2B, ADRA1A, ADRA2A, ADRA2C, AFAP1L2, AFG1L, AFMID, AFP, AGFG1, AGK, AGT, AHCYL1, AIF1, AK4, AKAP6, AKR1C3, AKT1, AKT2, ALAD, ALB, ALG10B, ALPK1, AMIGO1, AMPD1, ANAPC15, ANAPC16, ANAPC2, ANGPT2, ANK2, ANK3, ANKLE2, ANXA1, AP1G1, AP3B1, AP3D1, AP3M2, APCS, APEX1, APH1B, APLNR, APOA1, APOA4, APOBEC1, APOBEC3D, APOC2, APOE, APPL1, APPL2, AQP1, AQP2, AQP6, AR, ARAF, ARAP1, ARC, AREG, ARF1, ARF6, ARFGEF1, ARG1, ARHGAP12, ARHGEF15, ARHGEF19, ARHGEF25, ARHGEF5, ARID4A, ARK2C, ARL6IP1, ARRB1, ARRB2, ARRDC3, ARV1, ASAH1, ASB11, ASCC3, ASCL1, ASIP, ASPRV1, ASS1, ATF5, ATG7, ATM, ATP12A, ATP13A1, ATP13A2, ATP1A1, ATP1A2, ATP1A3, ATP1B2, ATP2A1, ATP2A2, ATP2B1, ATP5MC3, ATP5PF, ATP6AP1, ATP6V0D2, ATP6V1B1, ATP6V1F, ATP6V1G2, ATP6V1H, ATP7A, AURKA, AVIL, AVP, AXL, AZGP1, AZIN2, B2M, B3GNT4, B4GAT1, BABAM1, BACE1, BAG4, BAK1, BAP1, BARD1, BARHL2, BASP1, BAX, BBS4, BBS5, BBS7, BCAS3, BCAT2, BCL11B, BCL2, BCL2L1, BCL6, BCL9L, BCOR, BHMT2, BLK, BLM, BLOC1S6, BMAL1, BMP4, BMP5, BMP6, BMP7, BMPR1A, BMPR2, BOD1, BPNT2, BPTF, BRCA1, BRCA2, BRD1, BRD7, BTLA, BTN2A2, BUB1, C1QTNF1, C1QTNF12, C1QTNF2, C2CD5, C3, C5AR1, C6orf89, CACNB2, CACNG8, CADM1, CADM4, CALM1, CAMK2D, CAMK2G, CAMK4, CAP1, CAPN10, CAPRIN2, CARD18, CARM1, CARMIL2, CASP3, CASP4, CASTOR1, CATSPER1, CATSPERD, CATSPERG, CAV1, CAV3, CBFB, CCL13, CCL16, CCL2, CCL23, CCL3L3, CCL5, CCN2, CCNB1, CCNO, CCR1, CCR2, CCR4, CCR7, CD160, CD19, CD200, CD244, CD247, CD276, CD28, CD34, CD36, CD3G, CD4, CD40, CD55, CD5L, CD74, CDC26, CDC37, CDC42, CDC42EP2, CDC42EP5, CDC5L, CDC7, CDH20, CDK1, CDK5, CDK5RAP1, CDKN2A, CDKN2D, CEBPA, CEBPB, CELSR3, CENPE, CEP295, CEP43, CEP76, CERS2, CERS5, CETN2, CFL1, CFLAR, CFTR, CGB1, CGRRF1, CHD3, CHGA, CHI3L1, CHMP2A, CHORDC1, CHP1, CHRM2, CHRM4, CHRNA3, CHRNA4, CHRNA9, CHRNG, CHST11, CHST9, CIB1, CIRBP, CIT, CLASP2, CLDN16, CLDN17, CLDN5, CLEC16A, CLIC4, CLN5, CLSTN1, CLU, CMKLR1, CNEP1R1, CNGA1, CNGB1, CNKSR3, CNN1, CNOT11, CNOT3, CNOT7, CNTF, CNTN1, CNTRL, COA8, COL15A1, COL1A2, COL3A1, CORO1B, CORO1C, COX20, COX6A2, COXFA4, CPEB1, CPEB3, CPLANE1, CPLX1, CPLX2, CPNE2, CPNE4, CPNE7, CPNE9, CPSF1, CPSF6, CPT1A, CRB2, CREB1, CREBBP, CRH, CRHR2, CRIPT, CRKL, CRP, CRY1, CRYAB, CRYBA1, CSF1, CSF1R, CSGALNACT1, CSNK1E, CSNK2A2, CTBP1, CTCF, CTF1, CTH, CTLA4, CTNNA3, CTNS, CTPS2, CTRB2, CTSC, CTSV, CTTN, CUL4B, CUTC, CX3CL1, CX3CR1, CXCL10, CXCL13, CXCL8, CYBB, CYFIP1, CYP11B2, CYP1A1, CYP1B1, CYP21A2, CYP26A1, CYP2D6, CYP2D7, CYP2S1, CYP4A11, CYP4F2, CYP8B1, DAB2, DAB2IP, DACT1, DACT2, DAG1, DAPK3, DAZ2, DCAF13, DCP1B, DCTN3, DDIT3, DDOST, DDX20, DDX21, DEAF1, DEFA1, DEFA4, DEFB1, DEFB104A, DEFB128, DGKK, DGKQ, DGLUCY, DHCR24, DHFR, DICER1, DKK1, DLG1, DLG4, DLL3, DMBX1, DMP1, DNAH6, DNAJA2, DNAJC15, DNAJC24, DNAL1, DNASE1, DNM2, DNM3, DNMT3A, DOCK1, DOCK5, DPAGT1, DPM1, DPY19L2, DRD1, DRD2, DRD4, DSC2, DSG2, DTX3L, DUOX2, DUSP1, DUSP10, DUSP2, DUSP3, DUSP6, DVL1, DVL3, DYNC1H1, DYNC2H1, E2F4, ECI1, ECT2, EDA2R, EDEM2, EDN1, EDN3, EDNRB, EEF2KMT, EFNA1, EFNB2, EFNB3, EGF, EGFR, EGLN1, EGLN3, EGR1, EGR2, EHD3, EIF2AK3, EIF4EBP1, EIF5A, ELAC2, ELANE, ELN, EMC10, EMILIN1, ENG, ENPEP, ENPP4, EP300, EPAS1, EPGN, EPHA1, EPHA2, EPHA4, EPHA5, EPHB2, EPHX1, EPRS1, EPS8, ERBB2, ERBB4, ERC2, ERCC2, ERCC3, ERCC4, ERCC6, ERGIC3, ERLIN1, ERN2, ERRFI1, ESPL1, ETFA, ETS1, ETV5, EXOC4, F2RL1, F2RL2, FAAP24, FABP1, FABP9, FADD, FAF1, FAM161B, FAM9A, FAN1, FANCA, FASLG, FAT1, FBLN5, FBN1, FBXL2, FCER2, FCGR2B, FCHSD2, FDFT1, FEN1, FEZF2, FGF1, FGF10, FGF13, FGF2, FGF20, FGF8, FGF9, FGFR1, FGFR2, FGFR3, FGG, FHIP1B, FIGLA, FIGNL2, FKBP1A, FKBP1B, FKTN, FLNA, FMR1, FN1, FNTA, FOLR2, FOLR3, FOSB, FOXA1, FOXA2, FOXA3, FOXC1, FOXF1, FOXF2, FOXH1, FOXJ1, FOXN3, FOXO1, FOXP1, FOXP3, FRS2, FSHB, FSHR, FTHL17, FTSJ1, FUT3, FXN, FXYD3, FXYD7, FYN, FZD3, FZD9, GAB2, GABRA6, GABRB1, GABRB2, GABRB3, GAD1, GADD45A, GALNT2, GAPT, GAS6, GATA3, GATA4, GATA6, GBX1, GCDH, GCG, GCK, GCLC, GCLM, GCM2, GDAP1, GDF15, GDF3, GDF7, GFAP, GFI1, GGT5, GH1, GHRHR, GHRL, GIP, GJA1, GJB4, GJC2, GLG1, GLI2, GLI3, GLIPR1, GLRA1, GLRA2, GLUL, GMNN, GMPS, GNA12, GNAI2, GNAI3, GNAS, GNB4, GNL3, GNPDA2, GOLPH3, GORAB, GOT1, GP1BB, GPD1, GPD2, GPER1, GPHB5, GPI, GPLD1, GPR119, GPR161, GPR18, GPR35, GPR37, GPSM1, GPX1, GRAP2, GRIN2C, GRIN3B, GRM3, GRM8, GRN, GRPR, GSK3A, GSK3B, GSS, GSTA4, GSTM4, GTF2F1, GTF3C4, H1-1, H1-5, H1-7, H3C4, H3C7, H4C13, H4C15, H4C16, HAND1, HAND2, HAS3, HAUS4, HBB, HBD, HBQ1, HCN2, HDAC1, HDAC8, HDAC9, HECTD4, HES1, HES5, HEY2, HGF, HGS, HHEX, HHLA2, HIF1A, HIP1R, HIPK2, HK1, HLA-DMB, HLA-DPB1, HLA-DQA1, HLA-F, HMGA1, HMGB1, HMGB4, HMOX1, HMX3, HNRNPA1, HNRNPA2B1, HNRNPK, HNRNPU, HOMER1, HOOK1, HOOK3, HOXA3, HOXA5, HOXB9, HOXD10, HOXD11, HOXD13, HPN, HPSE2, HRAS, HSD17B12, HSD17B2, HSD17B4, HSPA1A, HSPA1L, HSPA2, HSPD1, HTATIP2, HTR2A, HTR2B, HTR3A, HTRA2, HUS1, HVCN1, HYCC1, HYCC2, HYPK, IAPP, ICOSLG, IDO2, IFI16, IFI27, IFNA1, IFNA10, IFNA2, IFNA7, IFNG, IFNLR1, IFT140, IGF1, IGF1R, IGF2BP2, IGFBP5, IGSF10, IHH, IHO1, IKBKB, IL10, IL12A, IL12B, IL15, IL17D, IL17F, IL1B, IL1RAPL1, IL20, IL23R, IL27RA, IL31RA, IL33, IL36A, IL4, IL6, IL7, IL7R, ILK, IMPA2, INCA1, ING2, INHBA, INPP5K, INS, IPO7, IREB2, IRF2, IRF4, ISL1, ITGA2, ITGA3, ITGAM, ITGB1BP1, ITGB2, ITIH4, ITPR3, JADE1, JAG1, JAK2, JMJD8, JUN, JUNB, KALRN, KANK1, KANK2, KARS1, KAT2A, KAT2B, KAT5, KAT6A, KCNA1, KCNC3, KCNJ11, KCNJ5, KCNMA1, KCNMB4, KCNQ1, KCTD6, KDM1A, KIF16B, KIF20B, KIF3A, KIF7, KIFC1, KIRREL3, KIT, KITLG, KLF1, KLF6, KLHL12, KLHL22, KLK8, KMO, KMT2E, KPNA3, KPNA7, KREMEN1, KRT13, KRT24, KRTAP13-2, LAMA5, LAMB2, LAMB3, LBX1, LCP1, LEF1, LEMD2, LEP, LGALS9, LGI1, LGMN, LHX4, LHX6, LIF, LILRA3, LILRB1, LILRB2, LIMCH1, LIPC, LMNA, LMOD1, LPAR1, LPL, LRIT3, LRP2, LRRC55, LRRC7, LRRK2, LSM1, LSM7, LTA, LTB, LTBP1, LTF, LZTS1, MACROH2A1, MAD1L1, MADCAM1, MAGED2, MAGEF1, MAGEL2, MAGOHB, MALT1, MAN1B1, MAP1A, MAP1B, MAP2, MAP3K10, MAP3K13, MAP3K2, MAP3K3, MAP3K7, MAP3K8, MAPK1, MAPK11, MAPK14, MAPK3, MAPKAPK5, MAPRE2, MAPT, MAS1, MASP2, MAT1A, MBTPS2, MCF2L, MCM7, MCMDC2, MCRS1, MDFI, MDH1, MDK, MDM2, MECP2, MED31, MEF2A, MEF2C, MEF2D, MEIKIN, MEIS1, MERTK, MESP1, MET, METTL21C, METTL2A, METTL2B, MFF, MFNG, MGLL, MICAL2, MICU2, MIEF1, MIS12, MITF, MKS1, MME, MMP12, MMP13, MMP14, MMP19, MMP2, MOXD1, MPC2, MRE11, MREG, MRNIP, MRPL16, MRPL2, MRPL23, MRPL51, MRPS30, MSH3, MSH6, MSTN, MSX2, MT-ATP8, MT-ND4, MT1H, MT2A, MT3, MTA1, MTCL2, MTDH, MTHFD1L, MTHFD2L, MTO1, MTOR, MTPN, MUC2, MVB12A, MYBL2, MYBPC3, MYD88, MYEF2, MYH3, MYH6, MYH7, MYH9, MYL2, MYO1B, MYO5A, MYOCD, MYOD1, MYOG, MYOM3, N4BP2L2, NAA10, NAPA, NAPEPLD, NAT10, NAV3, NCAN, NCAPG2, NCAPH2, NCDN, NCKAP1, NCKAP1L, NCKAP5, NCSTN, NDC80, NDRG4, NDST4, NDUFB11, NDUFB3, NDUFS5, NECTIN2, NECTIN3, NEDD4, NEDD9, NEK5, NES, NEUROG3, NEXMIF, NF1, NFAT5, NFATC1, NFATC4, NFE2L1, NFE2L2, NFIB, NFKBID, NFKBIZ, NFYC, NGFR, NHERF1, NHLRC2, NIBAN1, NIN, NIPSNAP2, NLGN4X, NLRC3, NLRC5, NLRP10, NLRP3, NME5, NMUR2, NOC2L, NOLC1, NOP53, NOS1, NOS2, NOS3, NOTCH1, NOTUM, NOX4, NPC1, NPHP4, NPHS1, NPM1, NPNT, NPPB, NPY2R, NQO1, NR1D2, NR1H2, NR2F6, NRG3, NRP1, NRXN1, NRXN2, NSF, NSMCE3, NT5M, NTF4, NUP210, NUP42, NUP43, NUP54, NUSAP1, OAZ1, OBSL1, ODAD2, OMD, OPA1, OPHN1, OPRK1, OPRL1, OR56A4, OR5P3, OR5T1, OR6P1, OS9, OSBPL10, OSBPL1A, OSGIN1, OSM, OSR1, OTOP1, OXR1, OXT, P2RX1, P2RX2, P2RX4, P2RX7, P2RY12, P2RY4, P2RY6, PAF1, PAFAH1B1, PAK2, PAM16, PANK3, PANO1, PARD6B, PARK7, PARP1, PARP10, PARVA, PAX6, PAX8, PBK, PCGF6, PCID2, PCLAF, PCNA, PCSK9, PCYOX1, PDAP1, PDCD10, PDGFRB, PDILT, PDPK1, PDX1, PDXP, PDZD7, PEX5, PEX7, PGLYRP3, PGM2, PGRMC1, PHB2, PHF13, PHKG2, PHLDA1, PHOX2A, PIAS3, PIBF1, PICK1, PIGR, PIK3CA, PIK3CD, PIK3R1, PIK3R3, PIK3R5, PIKFYVE, PIM1, PIN1, PINK1, PIP5K1C, PIWIL2, PJA2, PKD1L3, PKD2, PLA2G10, PLA2G2D, PLA2G4E, PLA2G6, PLAT, PLAUR, PLCD1, PLCG1, PLEK, PLEKHF1, PLEKHH2, PLEKHO1, PLK1, PLK2, PLK3, PLN, PLOD3, PLP1, PLSCR1, PLTP, PLXNB2, PLXND1, PMPCA, PNKP, PNLIP, PNP, PNPLA3, POC1A, POFUT3, POLL, POLQ, POLR2A, POLR2D, POLR2H, POLR2I, POLR3E, POLR3F, POU3F2, POU4F1, POU4F3, PPARD, PPARGC1A, PPIAL4H, PPIL4, PPM1A, PPP1R12A, PPP1R16B, PPP1R36, PPP1R3D, PPP1R9B, PPP2R2A, PPP3CA, PPT1, PPT2, PRDX2, PREX1, PRKAA2, PRKAR2B, PRKCA, PRKCD, PRKCE, PRKCG, PRKCH, PRKCQ, PRKCZ, PRKD1, PRKN, PRMT2, PRMT5, PRNP, PROX1, PROX2, PRPS1, PRRT2, PRSS1, PRSS16, PSAP, PSEN1, PSMA1, PSMB11, PSMB5, PSMB9, PSMC1, PSMC4, PSMC5, PSMC6, PSMD1, PSMD12, PSMD5, PSMD9, PSME4, PTEN, PTH1R, PTK2B, PTK6, PTPN1, PTPN11, PTPN2, PTPN6, PTPRJ, PTPRN, PTPRS, PTTG1, PTX3, PUM1, PUM2, PUSL1, PXDNL, PYCARD, PYGO2, R3HDML, RAB1A, RAB21, RAB3A, RAB3GAP1, RAB6A, RAB7B, RACGAP1, RACK1, RAD51, RAMP1, RANGAP1, RAPGEF1, RAPGEF2, RAPGEF4, RARG, RBBP8, RBCK1, RBFOX2, RBM10, RBMXL1, RBPJ, RC3H1, RC3H2, RCHY1, RCSD1, REG1A, REG3G, RELA, RER1, RESF1, REXO2, RFC4, RGN, RGS14, RGS4, RHO, RHOA, RIF1, RIMS1, RIOK1, RIPK1, RIPK2, RIPK3, RNF2, RNF207, RNF8, ROBO1, ROBO2, ROCK2, ROR2, RORA, RPA3, RPE65, RPGRIP1L, RPL10, RPL11, RPL19, RPL26, RPL38, RPL7, RPS19, RPSA, RRAGB, RRP1B, RRS1, RSL1D1, RTKN, RTP1, RUNX3, RUVBL2, RWDD3, RXFP2, RYR2, S100A7, S100A9, S1PR1, SAC3D1, SACM1L, SAR1A, SARDH, SCARA5, SCARB1, SCCPDH, SCN1A, SCN3B, SCN9A, SCP2D1, SCX, SDC4, SDCBP, SDK1, SDR16C5, SEC14L1, SEC23A, SEC31A, SEC62, SELENOS, SELP, SEMA3C, SEMA4D, SEMA4F, SEMA5A, SEMA5B, SEMA6A, SENP6, SERBP1, SERP2, SERPINB7, SERPINB9, SERPINF2, SETX, SF3A3, SFRP1, SFRP2, SFTPA2, SFTPD, SGCZ, SGMS1, SH3GLB1, SHANK3, SHH, SHLD1, SHOX2, SHPRH, SHROOM3, SIGIRR, SIGLEC11, SIK1, SIRT1, SIRT2, SIRT3, SIX2, SIX3, SIX4, SKI, SKIL, SLA2, SLAIN2, SLC16A8, SLC17A5, SLC17A8, SLC19A2, SLC1A1, SLC25A22, SLC26A8, SLC27A5, SLC34A1, SLC35A4, SLC36A3, SLC38A11, SLC38A7, SLC39A5, SLC44A4, SLC46A1, SLC48A1, SLC4A7, SLC6A3, SLC6A5, SLC7A11, SLC7A2, SLC9A1, SLC9A4, SLC9B2, SLFN11, SLIT3, SLITRK1, SLX4, SMAD2, SMAD3, SMAD4, SMARCA5, SMARCAD1, SMARCAL1, SMARCD3, SMARCE1, SMG1, SMPD2, SMPD4, SMPDL3B, SMURF1, SMURF2, SNAI2, SNAP25, SNAPC4, SNCA, SNRPD3, SNX12, SNX6, SOCS4, SOCS5, SOD1, SORT1, SOX17, SOX18, SOX2, SOX4, SP1, SPAST, SPATA13, SPESP1, SPG7, SPINT1, SPR, SPTA1, SPTBN1, SPTBN2, SRC, SRCAP, SRR, SRSF10, SRSF2, SRSF9, SRXN1, SSR1, SST, ST13, ST6GALNAC6, STAC, STAC3, STAG1, STAR, STAT3, STAT5B, STC1, STIM2, STIMATE, STK11, STK25, STK3, STK39, STMN2, STN1, STRA6, STX1B, STXBP3, SUDS3, SULT1A2, SULT1B1, SULT1E1, SUMO1, SUN1, SUPT5H, SUPT6H, SYK, SYMPK, SYNGAP1, SYS1, SYT1, SYT12, SYT8, TACR2, TAF1L, TAF5L, TAOK1, TAOK3, TAPT1, TARDBP, TBC1D7, TBC1D8, TBR1, TBX15, TBX2, TBX20, TBX5, TCF21, TCF3, TDG, TENT2, TENT4A, TERF1, TFAP2B, TFDP2, TFRC, TGFB1, TGFB2, TGFBR1, TGFBR2, TGM1, TGS1, THBS1, THOC7, THRB, THY1, TIAM1, TICAM1, TIGAR, TIMM44, TIRAP, TK2, TLK2, TLR4, TLR6, TM7SF3, TMED4, TMEM102, TMEM123, TMEM161A, TMEM37, TMEM50A, TMIGD2, TMOD2, TMOD4, TMSB15A, TMSB15B, TNF, TNFRSF1B, TNFRSF21, TNFRSF4, TNFSF11, TNFSF13, TNFSF14, TNFSF4, TNIP1, TNNT3, TNRC6B, TOR1A, TP53BP2, TP63, TPP1, TPPP2, TPR, TRABD2A, TRAF2, TRAM2, TRAPPC2, TREM2, TRIM16, TRIM22, TRIM32, TRIM67, TRMT44, TRPC3, TRPV1, TSC2, TSEN15, TSLP, TTK, TUBB4A, TULP1, TUSC2, TWIST1, TWSG1, TXK, TXNL4A, TXNRD2, TYRO3, TYROBP, UBD, UBE2C, UBE2F, UBE2M, UBQLN1, UBQLN2, UBR5, UBTF, UBXN4, UCHL1, UCK1, UCN, UCP2, UHMK1, UNC13A, UPF2, UPP2, USP14, USP17L2, UTS2B, VAMP7, VAV3, VCL, VCP, VPS11, VPS28, VPS4A, VPS4B, VTI1A, VTN, WDFY1, WDPCP, WFS1, WIPI1, WNT2, WNT4, WNT7A, WT1, WWP2, WWTR1, XAB2, XBP1, XRCC5, YAP1, YOD1, YTHDF3, YWHAB, YWHAE, YWHAH, YWHAZ, ZBTB14, ZBTB7A, ZBTB7B, ZC3H12A, ZC3H3, ZFPM1, ZFYVE27, ZGPAT, ZHX2, ZKSCAN3, ZNF205, ZNF358, ZNF451, ZNF502, ZNF746, ZNF804A, ZNF830, ZP2, ZPBP, ZPBP2
Column: bt-30-1-98-supple2.xlsx-GO_BP-Unnamed_53

Genes (1653): AAMP, AARS1, AASDHPPT, ABAT, ABCA1, ABCA7, ABCB11, ABCB4, ABCG1, ABHD2, ABL1, ACAA1, ACACA, ACADM, ACOT2, ACOT6, ACP5, ACSM2A, ACTB, ADAM2, ADAMTS2, ADCY2, ADCY3, ADCY5, ADCY6, ADCY7, ADCYAP1, ADD2, ADD3, ADH1B, ADIPOQ, ADNP2, ADORA1, ADORA2A, ADRA1A, ADRA2A, ADRA2B, ADRA2C, ADRB2, ADRM1, ADTRP, AGER, AGO1, AGR2, AGT, AGTR2, AHI1, AIFM1, AIPL1, AKAP8L, AKR1C4, AKT1, AKT2, ALDH3A2, ALOX15B, ALPL, AMPD2, ANAPC4, ANG, ANGPT1, ANK2, ANKFY1, ANKRD17, ANLN, ANO6, ANOS1, ANXA1, ANXA2, AP1AR, AP2M1, AP3B1, AP3D1, APAF1, APC2, APCDD1, APCS, APLN, APOA2, APOB, APOBEC3A, APOBEC3H, APOC3, APP, APRT, AQP3, ARAP2, ARC, ARF1, ARF4, ARF6, ARHGAP12, ARHGAP27, ARHGAP44, ARHGEF10, ARHGEF10L, ARHGEF15, ARIH2, ARL6IP5, ARPP19, ARRB1, ARRB2, ASB5, ASCL1, ASF1A, ATF2, ATG2B, ATG7, ATIC, ATM, ATP1A2, ATP1A4, ATP1B3, ATP2A2, ATP2B4, ATP2C1, ATP5F1B, ATP5ME, ATP5MGL, ATP5PO, ATP6V0A1, ATP6V1A, ATP6V1C2, ATP6V1G1, ATP7A, ATRX, AURKAIP1, AURKB, AURKC, AVPR1A, AXIN2, AXL, B2M, B3GNT2, B3GNT8, B4GALT6, BAAT, BABAM1, BAD, BAG6, BAIAP2, BAX, BCL2, BCL2L1, BCL3, BDH2, BECN1, BEST1, BEST4, BGN, BID, BIN1, BIN2, BIRC2, BLM, BLOC1S1, BLOC1S4, BLOC1S6, BMF, BMP15, BMP2, BMP4, BMP5, BMP6, BMP7, BMPR1A, BMPR2, BNIP1, BNIP3, BNIP3L, BRCA1, BRINP1, BRPF3, BTBD9, BTC, BTK, BUB1B, C1QTNF1, C1QTNF3, C5, C5AR1, C5AR2, CABP1, CACNA1D, CACNA1F, CACNA1G, CACNA2D1, CACNB3, CACNG4, CACNG7, CADM4, CALM3, CAMSAP3, CAMTA1, CAPN10, CAPN2, CARD11, CARNMT1, CASP8, CASQ2, CATSPER1, CATSPER2, CAV3, CAVIN3, CBFB, CBL, CCDC69, CCDC88B, CCK, CCL1, CCL24, CCL3, CCL7, CCN1, CCNB1, CCNE1, CCR1, CCR3, CCR5, CCR6, CCR7, CCR8, CCT2, CCT8, CD101, CD160, CD200R1, CD300A, CD3E, CD4, CD40, CD40LG, CD53, CD55, CD6, CD63, CD74, CD80, CD9, CD99L2, CDC42, CDC42EP1, CDC45, CDCA5, CDH19, CDH23, CDK1, CDK19, CDKL5, CDKN1C, CDKN2A, CDKN2C, CDKN3, CDO1, CDON, CDSN, CDX2, CEACAM3, CEBPB, CELSR2, CENPC, CENPW, CEP135, CEP164, CEP192, CEP63, CERS2, CFAP410, CFLAR, CFTR, CGAS, CGB2, CGREF1, CHD4, CHD5, CHD7, CHD8, CHEK1, CHEK2, CHERP, CHIA, CHID1, CHMP2A, CHMP4B, CHMP6, CHMP7, CHP1, CHRM5, CHRNA4, CHRNA7, CHRNB1, CHRNB2, CHTOP, CHUK, CIB1, CIB2, CIMAP1A, CKS1B, CLASP1, CLASP2, CLDN1, CLEC12B, CLEC3B, CLEC4G, CLIC4, CLN3, CLPSL2, CLTC, CLU, CNIH2, CNMD, CNOT10, CNOT3, CNOT7, CNTFR, CNTN2, COBL, COL11A1, COL16A1, COL2A1, COL4A1, COLEC10, COMT, COPE, COPS6, CORO1A, CORO1C, COX11, COX6A1, COX6B1, CPA3, CPEB3, CPLX1, CPLX4, CPNE1, CPS1, CPSF4, CPT1B, CPT1C, CPTP, CRABP2, CRB2, CREB1, CREB3, CREBRF, CRHBP, CRY2, CRYAB, CRYZL2P-SEC16B, CSF1R, CSF2, CSF3, CSK, CSNK2A1, CSNK2A2, CSPG4, CSRP1, CST1, CST9L, CTBP2, CTCF, CTLA4, CTNNA2, CTNNB1, CTPS1, CTSS, CTSV, CTTN, CUL4A, CUX2, CX3CL1, CXCL10, CXCL13, CXCL6, CXCL8, CXCL9, CXCR1, CYBA, CYBRD1, CYLD, CYP19A1, CYP1A2, CYP26A1, CYP26B1, CYP27A1, CYP27B1, CYP27C1, CYP2D6, CYP2E1, CYP2U1, CYP7A1, DAB2IP, DAXX, DAZ1, DAZ4, DBH, DCHS1, DCLRE1A, DCN, DCTN1, DDAH1, DDR2, DDX11, DDX4, DECR1, DEFA1B, DEFA5, DEFB104B, DERL3, DERPC, DFFA, DGAT2, DGKZ, DGUOK, DHFR, DHODH, DHRS2, DHRS4, DIXDC1, DKK1, DKK3, DLC1, DLG1, DLG2, DLG4, DLGAP5, DLL1, DLX1, DMAC2, DMAP1, DMD, DMTN, DNAAF2, DNAH8, DNAJA1, DNAJB2, DNAJC15, DNASE1L1, DNLZ, DNM3, DNMBP, DNMT3B, DPEP1, DPM2, DPYSL2, DPYSL3, DRC9, DRD2, DRD3, DRG1, DSG1, DSG2, DSTN, DTX3L, DUOXA1, DUSP1, DUSP19, DUSP2, DUSP22, DUSP3, DUSP7, DVL2, DYNC1I1, DYRK2, E2F1, E2F2, E4F1, EAPP, EBNA1BP2, EDEM2, EDN1, EDNRB, EEF1D, EEF2K, EFL1, EFNB1, EFNB3, EFR3B, EGFR, EGLN1, EGR1, EGR3, EHD3, EHMT2, EIF2AK4, EIF3E, EIF4E, EIF4EBP2, EIF4G1, ELANE, ELOVL3, ELP2, EMD, ENDOG, ENG, ENO1, EP300, EPGN, EPHA1, EPHA2, EPHA3, EPHA5, EPHA7, EPHB3, ERBIN, ERC2, ERCC1, ERCC6, ERLEC1, ERMAP, ERN1, ERN2, ESPL1, ESR1, ETFA, ETFB, EXOC6B, EXOSC9, EYS, EZH2, F13B, F3, F7, FABP12, FAF2, FAH, FAM107A, FAM162A, FAM20C, FAM9B, FANCA, FANCB, FANCC, FANCD2, FASN, FBF1, FBXL13, FBXO32, FBXO5, FBXW7, FBXW8, FCER1G, FCGR2B, FDPS, FEN1, FEV, FFAR1, FFAR4, FGA, FGD2, FGF1, FGF10, FGF12, FGF13, FGF2, FGF21, FGF4, FGF7, FGFR2, FGFR3, FGFR4, FGR, FH, FHIT, FKBP1A, FKBP1B, FKBP4, FKBP8, FLNA, FLT3LG, FMO1, FMR1, FN1, FOS, FOXA2, FOXC1, FOXF1, FOXM1, FOXO1, FOXO3, FOXP3, FRMD4B, FSCN1, FSHR, FTMT, FTSJ3, FUNDC2, FUT8, FXN, FXYD6, FXYD7, FYN, FZD7, FZD9, FZR1, G6PD, GAB2, GAB3, GABRB1, GABRB3, GABRG2, GALNT14, GALNTL5, GALNTL6, GAPDH, GART, GAS6, GATA1, GATA3, GATA4, GBA1, GCG, GCGR, GCH1, GCKR, GCSH, GDAP1, GDF2, GDNF, GFI1, GGA2, GHRH, GHRL, GHSR, GINS2, GIPC1, GIT1, GJA1, GJB4, GJB6, GLI2, GLMN, GLRA1, GLRA2, GLRB, GLTP, GNA13, GNAI2, GNAI3, GNAS, GNRH1, GOLGA7, GORASP1, GP5, GPC1, GPC3, GPD1L, GPD2, GPER1, GPI, GPLD1, GPR149, GPR183, GPR20, GPR21, GPR3, GPR35, GPT2, GREM1, GRHL3, GRIN1, GRIN2D, GRIN3A, GRK1, GRK2, GRK4, GRM4, GRM7, GRN, GSG1L, GSK3A, GSK3B, GSKIP, GSN, GSTM1, GSTM2, GSTO1, GSTP1, GTF2F1, GTF2F2, GTF2IRD2, GTF3C3, GUCY1B1, H1-10, H1-7, H3-3A, H3C15, H3C3, H4C14, HADHA, HAMP, HAND2, HAP1, HAPLN2, HAT1, HAVCR2, HAX1, HBD, HBE1, HBZ, HCLS1, HCRT, HDAC2, HDAC8, HDC, HECW1, HELLS, HES1, HES5, HEXA, HEXIM2, HEY1, HEY2, HHEX, HHLA2, HIF1A, HIF1AN, HIGD1A, HINT2, HIPK2, HK2, HLA-DPA1, HLA-DQA1, HLA-DQA2, HLX, HMGA2, HMGB4, HMGCR, HNF4A, HNRNPA2B1, HNRNPAB, HNRNPF, HNRNPL, HOXB6, HOXC4, HOXD12, HRAS, HRG, HRH3, HRK, HS3ST6, HSD17B10, HSD17B11, HSD17B3, HSF1, HSP90AB1, HSPA13, HSPA1B, HSPA2, HSPB1, HTN1, HTR1A, HTR2A, HTR2B, HYAL1, HYOU1, ICAM1, ID2, IDO1, IFI6, IFIT1, IFITM1, IFNA13, IFNA2, IFNA8, IFNB1, IFT88, IGF1, IGFBP5, IGFBP7, IL10, IL12A, IL12B, IL12RB1, IL13, IL18, IL1B, IL1R1, IL1RAP, IL2, IL20RA, IL23A, IL27RA, IL33R, IL4R, IL6, IL7R, ING2, ING5, INPP1, INPP5D, INS, INSIG1, INSIG2, INSR, IQGAP2, IRAK1, IRAK3, IRF1, IRF3, IRF7, IRGM, IRS2, ISL1, ISLR2, ITCH, ITGA2, ITGA5, ITGA6, ITGB1, ITGB1BP1, ITGB2, JADE1, JAG1, JAGN1, JAK2, JARID2, JCAD, JMY, JSRP1, JUND, JUP, KANK1, KANK2, KARS1, KAT2A, KAT2B, KAT5, KCNA2, KCNB1, KCNC1, KCNJ11, KCNK2, KCNMB4, KDM1A, KDM3A, KDR, KHDRBS3, KHK, KIAA0753, KIF24, KIF25, KIF2C, KIF3A, KIF5B, KIFAP3, KIR2DL4, KIR3DS1, KITLG, KLHDC8B, KLK8, KLKB1, KMT2C, KMT2E, KNG1, KPNA4, KPNA6, KPNB1, KRT14, KRT25, KRT74, KRT78, KRTAP13-3, KYAT1, LAMA5, LAMB2, LAMC3, LAMTOR4, LCAT, LCK, LDHA, LDLRAD4, LEF1, LEP, LGALS14, LGALS3, LGMN, LHX1, LHX2, LIF, LILRA2, LILRA4, LILRB1, LILRB3, LIMS2, LINGO2, LMNA, LMO3, LRP1, LRP12, LRP6, LRPAP1, LRRC24, LRRC32, LRRC8A, LRRK2, LSM3, LTF, LYN, LYZ, LZTS3, MACF1, MACROH2A1, MAEA, MAG, MAGED1, MAGED2, MAML1, MAN1A2, MAP1S, MAP3K4, MAP4K5, MAPK1, MAPK10, MAPK14, MAPK3, MAPRE1, MAPRE2, MAPT, MAS1, MAT2A, MAVS, MBD3, MCIDAS, MCL1, MCOLN1, MDH2, MDM2, MDM4, MDP1, MED1, MEF2C, MEIOC, MEN1, MEOX2, MEPCE, MESP1, METAP1, METTL21C, METTL3, MGLL, MID1, MID1IP1, MIEF2, MIF, MKKS, MLYCD, MMP14, MMP3, MMP9, MPHOSPH8, MPV17L, MRE11, MRNIP, MRPL12, MRPL30, MRPL4, MRPL52, MRPL53, MSH4, MSH6, MST1, MSTN, MSX2, MT-ND4L, MT1M, MT3, MT4, MTHFD1, MTHFD1L, MTLN, MTO1, MTOR, MTPN, MTSS1, MUC20, MUC3A, MVD, MXI1, MYBPC1, MYCL, MYD88, MYH4, MYH6, MYH7, MYH9, MYO3B, MYO5A, MYOC, MYOCD, MYOG, NAA80, NAPB, NCAM1, NCAPH, NCBP2, NCF1, NCK2, NCKAP1, NCOA2, NCOA5, NCR2, NCR3, NDC1, NDST2, NDUFA13, NDUFA5, NDUFB4, NDUFS6, NEB, NEDD1, NEDD9, NEFL, NEGR1, NEK6, NELFE, NEURL2, NF1, NFAT5, NFE2L2, NFIB, NGEF, NGFR, NHERF1, NIPBL, NIT2, NLGN1, NLGN2, NLGN3, NLRC4, NLRP10, NLRP3, NME5, NMI, NMT1, NMT2, NODAL, NOG, NOL11, NONO, NOP53, NOS3, NOTCH1, NOTCH3, NOX4, NPC1, NPFFR2, NPPA, NPRL2, NPRL3, NPSR1, NPY1R, NPY2R, NQO2, NR1H2, NR2F6, NR5A1, NRG3, NRGN, NRK, NRP1, NRXN2, NSDHL, NSUN2, NT5E, NTF3, NTRK1, NTRK2, NTSR1, NUP160, NUP210, NUP214, NUP88, NVL, NXF1, NXT1, OAZ2, OGA, OGG1, OLIG1, OPA1, OPLAH, OPN1MW2, OPRK1, OR10X1, OR2AJ1, OR56A1, OR7D4, OR8I2, OSBPL6, OSBPL8, OSM, OSTN, OXA1L, OXT, P2RX1, P2RX7, P2RY1, P2RY12, P2RY4, P2RY6, P3H4, P4HA2, PABIR1, PAFAH1B1, PAIP2B, PAK2, PAK3, PAK4, PAM16, PAPOLA, PARP1, PATL2, PAX2, PAX7, PAXIP1, PCGF5, PCNA, PCSK6, PDCD4, PDGFA, PDGFB, PDGFRA, PDIA2, PDPK1, PDX1, PEMT, PFKFB2, PFKM, PGC, PGF, PGLYRP2, PHAF1, PHETA1, PHGDH, PIAS4, PICK1, PIF1, PIGN, PIGP, PIK3C2A, PIK3CG, PIK3R2, PIK3R3, PIK3R4, PIN1, PINK1, PIRT, PKD1, PKDCC, PLA2G3, PLA2G4A, PLA2G4F, PLA2G6, PLAGL2, PLAU, PLAUR, PLCG2, PLEK, PLEKHA1, PLEKHH2, PLEKHM1, PLG, PLK2, PLK3, PLK4, PLS1, PLTP, PLVAP, PLXNA3, PML, PMVK, PNLIP, POFUT4, POLM, POLR1G, POLR2B, POLR2E, POLR2I, POLR2J, POLR3A, POLR3F, POLR3G, POMT2, POU1F1, POU2F3, POU5F1, PPARA, PPARD, PPARGC1A, PPARGC1B, PPCS, PPM1B, PPM1K, PPP1CA, PPP1R13B, PPP1R15B, PPP1R16B, PPP2R1A, PPP2R3C, PPP6R3, PRAMEF27, PRDX3, PRKACA, PRKAG2, PRKAG3, PRKCD, PRKCE, PRKCI, PRKCZ, PRKD2, PRKDC, PRKG1, PRKN, PRMT5, PRND, PRNP, PRSS3, PRTN3, PSEN1, PSMA2, PSMB10, PSMB6, PSMC2, PSMC3, PSMC5, PSMC6, PSMD1, PSMD10, PSMD13, PSMD2, PSMD7, PSMG2, PTAFR, PTCH1, PTCH2, PTGER4, PTGES3, PTGIR, PTH, PTK2, PTK2B, PTPN1, PTPN2, PTPN7, PTPRC, PTPRD, PTPRK, PTPRS, PYDC2, RAB11FIP2, RAB12, RAB27A, RAB39A, RAB3GAP1, RAB43, RAB4A, RAB5A, RAB6A, RAC1, RAET1E, RAG1, RAI1, RALBP1, RAMP3, RANGRF, RAP1A, RAPGEF1, RAPGEF3, RAPGEF4, RARA, RASGRP4, RBL1, RBM27, RCC2, RDH10, RELA, RELL2, REM1, REST, RET, RFC5, RFX6, RGN, RGS14, RHAG, RHBDD1, RHOB, RHOBTB2, RIGI, RILPL2, RIMS4, RIOK3, RIPOR2, RMI2, RNASE10, RNF157, RNF180, RNF207, RNF8, ROBO1, ROMO1, ROR1, RPA2, RPL11, RPL15, RPL21, RPL27, RPL39, RPL7A, RPRD1B, RPS21, RPS27, RPS27A, RPS7, RRAD, RRP1B, RRS1, RUFY4, RUNDC3A, RUVBL1, RXRA, RYR1, RYR2, S100A12, S1PR1, S1PR3, SAA1, SAMHD1, SAR1B, SART1, SART3, SASH3, SCGN, SCN1A, SCN1B, SCNN1B, SCRIB, SDCBP, SEC13, SELENOK, SELENOM, SELENOS, SEMA3C, SEMA4D, SEMA5A, SEMA6C, SENP2, SERPINB7, SERPINF2, SET, SEZ6, SFRP1, SFRP2, SFTPA1, SH2D1A, SH3BP1, SH3BP4, SH3RF2, SH3RF3, SH3YL1, SHANK1, SHC1, SHH, SHMT1, SHOC1, SIGLEC11, SIRPA, SIRT1, SIRT3, SIRT7, SIX1, SIX4, SKAP1, SKI, SKIL, SLC16A12, SLC1A1, SLC1A2, SLC22A17, SLC22A9, SLC24A4, SLC25A12, SLC25A19, SLC25A22, SLC26A4, SLC26A5, SLC26A9, SLC30A7, SLC34A2, SLC35D2, SLC38A9, SLC41A1, SLC44A3, SLC46A1, SLC7A5, SLC9A4, SLC9A6, SLC9B2, SLIT2, SLITRK4, SLITRK6, SLK, SMAD1, SMAD2, SMAD3, SMAD4, SMARCC1, SMARCD3, SMO, SMOC2, SMURF1, SNAI2, SNCA, SNRPE, SNTA1, SNX17, SNX33, SNX9, SOAT2, SOCS1, SOD1, SON, SORBS1, SORD, SOX1, SOX11, SOX15, SOX17, SOX4, SOX6, SP1, SPACA3, SPAG8, SPATA32, SPDEF, SPEF1, SPHK1, SPINK13, SPN, SPOCK1, SPON1, SPON2, SPP1, SPRED1, SPTAN1, SRC, SRD5A1, SREBF2, SRF, SRGAP2C, SRGN, SRSF1, SRSF3, SRSF6, SS18L2, SSTR5, STAP1, STAR, STAT1, STAT6, STK4, STOX1, STPG4, STRC, STX18, STX3, SULF1, SULT1A1, SULT1A2, SULT1A3, SWAP70, SYNPO2L, SYT1, SYT11, SYT2, SYT4, SYT7, SYT9, SZT2, TAB1, TACR1, TADA3, TAF11, TAF1D, TAF7, TANGO2, TAOK2, TARDBP, TAS2R38, TBC1D20, TBC1D32, TBCD, TBX20, TBX5, TBXT, TCF7, TCP1, TDG, TDRD5, TECR, TEK, TERF2, TEX2, TFAP2A, TGFB1, TGFB2, TGFBR1, TGFBR3, TGM2, THEM4, THUMPD3, THY1, TICAM2, TIFAB, TIPARP, TIPRL, TIRAP, TLK2, TLR2, TLR8, TLR9, TMBIM6, TMEM109, TMEM117, TMEM175, TMEM258, TMEM64, TMOD3, TMSB4X, TMSB4Y, TMX4, TNC, TNF, TNFAIP3, TNFRSF11A, TNFRSF4, TNFSF10, TNKS, TNR, TOB2, TOMM7, TOPBP1, TP53, TP73, TPM1, TPO, TRABD2A, TRAF2, TRAF6, TRAM1L1, TRAM2, TRAPPC1, TRAT1, TRDN, TREH, TREML4, TREX1, TRIAP1, TRIM25, TRIM27, TRIM54, TRIM62, TRIOBP, TRIP13, TRPM4, TRPM6, TRPV1, TRPV2, TRPV5, TSKU, TSLIG1, TSLIG3B, TTBK1, TTBK2, TTC21A, TTC21B, TUSC2, TWF1, TXN, TXNIP, TYROBP, TYW3, UBD, UBE2B, UBE2C, UBE2N, UBN1, UBQLN1, UBR3, UBR5, UCP3, UGGT2, UGT1A8, UHMK1, ULK1, UNC13A, UNC13B, UNC13D, UNC5CL, UPRT, UQCRQ, USF1, USP47, UTP23, UTS2R, UVRAG, VAT1, VCL, VDR, VEGFA, VEGFD, VNN1, VPS72, VRK3, VSIR, VSNL1, VWA1, WAS, WBP2, WDR1, WDR33, WDR43, WHAMM, WIF1, WNT11, WNT16, WNT3, WNT3A, WNT4, WNT5A, YAP1, YTHDC2, YWHAE, YWHAG, YWHAZ, YY1, ZBTB16, ZBTB7A, ZFP36L1, ZFP36L2, ZFPM1, ZFPM2, ZFYVE27, ZHX1, ZIC1, ZNF365, ZNF385A, ZNF451, ZNF513, ZNF675, ZP3, ZP4, ZW10
Column: bt-30-1-98-supple2.xlsx-GO_BP-Unnamed_54

Paper: PMC8724844 (part 30 of 138)
